Source: Rummagene, which extracts columns of genes from supplementary tables. Genes are given as human symbols even where the study used another organism, and not in the table's order.

Genes (5): C6, C3, C2, C5, C4A
Column: 41598_2025_Article_94272.nxml-Table_4-Node

Paper: PMC11928636
